Paper: PMC12527993
Gene lists read by software from the paper's tables and supplementary files (Rummagene). Names were converted to human gene symbols, whatever the organism studied; row order is not kept.

Column: IMT2-4-e70071-s001.xlsx-S3-Unnamed_12
Genes (870): THBS3 RPL6 CDC23 DHX9 WLS UGGT1 ACTL6A ATR SYPL1 UBE3C UBE4A CNN3 HIP1R ABHD16A ABCB7 MOGS NT5E APOB HSP90AA1 GANAB NCBP1 USP24 TMEM214 UNC13D SLCO4A1 YES1 VAT1 GBF1 PEX1 MYBBP1A ALG1 HACD2 TNPO1 HCFC2 SUPT5H VMP1 RRP12 COG6 ITGA3 TNFAIP2 KRT19 ADAR MAP2K2 PI4KA DYNC1LI2 PLS3 GPHRB DNAAF5 NELFCD MCMBP EGFR SH3TC2 EMC1 XPO7 PUM2 ARMC6 PKM FAF2 MSH2 GK3 VWA8 IMPDH2 CNOT2 SLC43A3 HAUS5 PXN DNAJA2 RPS6KA2 AHCTF1 HK1 ST14 HSPD1 SMARCD2 THBD ERAP1 PYGB APP LAMB1 AFG2A EIF2B3 SYN1 MEX3D IFI35 ATP2A2 NT5DC2 ATP1A1 EFNB1 DDX1 HLA-F ASNS EHD4 FUT8 FARSA MARS1 RHOT2 SCCPDH COL5A2 KIDINS220 CLCN4 ERLIN2 NSF RUSC1 XPR1 TUBB3 DYNC1I2 CSTF3 HSPA1B RPL14 SLC25A12 SMARCA2 ELOVL1 U2SURP PC CYFIP2 FUS TUBA4A ZNF14 AKAP8 BZW1 FOCAD PPME1 DTX2 SRPRA SLC5A6 OBSCN NOC2L COG3 MT-ND1 KPNB1 LAMC2 PFKL ALDH1A3 CIP2A EXOC7 OPA1 TBCD EIF2S2 GFPT1 NDUFS2 DYM PRKAA1 SLC25A24 COPG2 LENG8 VPS4B KRT8 UBXN4 ACOX1 BTAF1 SAMM50 PIK3R4 MYH9 TAF15 FKBP8 L2HGDH KIF22 PLAA IQGAP3 INTS8 PRPF6 LMF2 ANXA1 PGM3 PTPRD YBX3 ASS1 ADRM1 RPTOR PARP14 HGH1 PRPF8 TTC27 ALDH1B1 GYS1 TUBGCP2 ACAD9 LPCAT2 TM9SF3 AJUBA STT3B RTN4 TMPO ATL3 RTCB PTPRK COPG1 MYO1B EEF1G TINAGL1 NAMPT RPN1 DNAJC7 LPCAT3 RPS5 SH3PXD2B SUCLG1 SERPINB2 SERPINB6 HNRNPL KNTC1 PFKP SOAT1 S100A6 MATR3 CLPTM1 SLC1A5 PPP6R3 AURKA SKIC2 CLPTM1L SACK1D KRT16 TUBB6 MAGED2 HADHA COG5 PDIA6 ACTR1A ZWILCH VPS53 NIBAN1 SNRNP200 TRIM32 INF2 LAMP2 BRAT1 CANX FLRT3 SFPQ CUL4B AXL USF3 SAMHD1 KRT6B VTN G6PD P4HA2 CLP1 ABHD12 CCT8 PDCD6IP TLN1 EPS8L1 DDOST HEATR6 TARDBP FIP1L1 SERPINC1 HEATR1 MAGED1 ACOT9 SF3B3 RXRG ATM DCAF1 RPN2 GHDC ZC3H14 ATP2C1 HSP90B1 SMARCA4 MYOM1 LPCAT1 PSMD1 INTS7 ANAPC7 PPP1R10 VPS51 RAN KRT7 AIFM1 EGLN1 SNTB2 KHSRP STK3 SMARCC2 B4GALT1 DCD DDX17 ERMP1 IPO5 UQCRC2 RAB10 RPS3 DDB1 SLC30A7 LTN1 PDLIM7 ALDH7A1 ALB ARFGEF1 SLC75A1 XRCC5 NDUFV1 PFKFB2 TRRAP PHKB SHARPIN TRIM28 BIRC2 TUBGCP3 CLTC TBR1 LPCAT4 ABCF2 SETD5 EWSR1 PKP3 AHCYL1 PSMD5 FUBP3 HNRNPH1 TRIM65 SMC4 DLST DDX39A IPO11 CAPN1 SEC24B HEATR5A ENO1 YIPF5 DDX3X SLC7A1 KRT1 MICAL2 EEF1A2 CTNNA1 FUBP1 DDX39B DTX3L CAPN2 PARVA USP10 CTNND1 RASGRF1 PML SPTLC2 MAGT1 AP3B1 SERPINH1 SEC23B KRT2 DNM1 MAN1B1 NCDN NOD1 IMMT XPO4 RAB3GAP2 SLC27A4 SLC25A3 LRPPRC URB2 EXOC6B PHGDH DDX5 NAP1L1 GGTLC3 TFG MON2 NAT10 RANBP6 DSP RPAP1 SLC27A2 PPP3CA WASHC4 PRKD2 SPCS1 PIGT KRT5 ARFGEF2 RARS1 ESYT1 C17orf75 DDX20 LAMB3 TRIM29 IQGAP1 INTS1 DIRAS2 LAMA3 SLC27A3 PCBP2 DHX15 TIA1 OAS3 HNRNPUL1 ISG15 TSG101 NUP205 GPAT3 CYP2S1 FARSB TAP1 VPS18 TGM2 UFL1 AHCY DHX30 EDC4 MET PSMC6 KEAP1 ABCF3 RRAGC PSMD3 KRT18 KRT15 PYGL ADAM10 ITGA6 ATP1B1 FDFT1 TMCO1 POLR2B ELMO2 CDS2 IARS1 NCAPD2 YBX1 CPSF3 COPB2 COL12A1 YLPM1 TBK1 CDIPT KRT6A CTPS1 MED23 ICAM1 NUP155 SPNS1 HNRNPM CORO2A NOP9 SQOR FNDC3B ATAD3B CRYBG2 THBS1 KRT10 RUVBL2 HADHB SMC2 XDH PDIA3 PTBP1 SLC16A3 TUBB4B APMAP ABCE1 SEC62 PTDSS1 DYNC2H1 HNRNPD ADCK5 KRT9 GIGYF2 CNOT11 TUBB2B SPINT1 AAAS SAAL1 RPL29 CNTNAP1 SMG9 PTPRF HACL2 ACTB ILF2 COG8 PRKDC EPRS1 FLNB CTPS2 EPHA2 MDN1 ASB13 ATG9A PCDHAC2 HNRNPF RPL3 ASPH NOMO2 ELOVL4 P4HB SLC3A2 PREB CCT3 CERS2 MGST3 TRIM47 MKRN2 EIF2B5 PTPN1 UNC45A IPO8 ERCC2 RPL4 AGO2 EXOC4 NUP93 MAVS SLC7A5 HACD3 KRT17 TRIM25 DCTN1 TSLIG3B KLHL29 COPB1 ESYT2 COG7 ADGRG1 PLXNB2 EIF2B4 HTT TRIM4 CHERP DHCR24 RECQL NUP188 VCPIP1 MBOAT2 ECPAS AP5B1 CKAP4 MED24 CCT4 XPO5 MOCS3 HNRNPR COG4 ACACA TCP1 TFRC DNAJC8 RHOT1 CAMK2G RPL15 SLC38A1 POLD2 CPNE1 HSPA5 PAN3 MAL2 BZW2 XPO1 ATAD3A EEF2 TACSTD2 POTEE HNRNPUL2 SLC7A11 SELENOI NCAPG CAD CAND1 EIF3E ATG7 TUBA1C LMNA POLD1 TMX3 RFT1 IPO9 EXOC6 PTK2B ATP2B1 DHCR7 BMAL2 EFTUD2 THUMPD3 FANCG PSMC2 DYNC1LI1 FASN SF3B2 SLC25A5 ATP5F1B NDC1 EDC3 MLEC PABPC1 TNPO2 HSPA9 ITGB1 SLC25A13 PIWIL2 NCAPG2 SYMPK TELO2 SLC46A1 TUBB2A RPS6KA4 SEC24C NFKB2 RNF213 ITPR3 SGPL1 CLTCL1 AP3M1 TBL2 MTOR IDH2 ARID1A ACLY STT3A AHNAK DPF2 ATP2B4 SPTLC1 HNRNPK CEPT1 RBBP7 SURF4 HM13 NUP85 PPP6R1 DNAJC11 EP300 ABCC1 HNRNPH2 ESRP1 DNM1L SMG8 CSE1L ABCD3 PDE7A COPA SLC2A1 GAPDH UBR4 FAR1 TNPO3 DNAJA1 COG2 ALDH18A1 FASTKD4 LAMC1 SLC4A5 STAT5B COL17A1 SCAMP3 EEF1A1 MMS19 SLFN5 VPS33A KARS1 PIGS CCT5 RAF1 GAPVD1 IPO7 SKIC3 DNAJC10 PFKM ALG2 TMEM33 NDUFS1 MMP14 DGKA USP9X VPS52 FRYL FASTKD5 RARS2 SMARCD1 SSBP1 RIF1 LBR ALDH3A2 MCM5 BSG PDS5A COPS5 EIF3F GCN1 CSTF2 FLAD1 CLPX EXOC1 RPS16 INTS11 INTS5 TKT UQCRC1 CRTAP TPP1 ACAA1 LMAN1 PNPLA6 PSMD2 KPNA2 EXOC8 FANCI RBMX IPO4 STOML2 SLC25A6 UBA52 VAC14 ACTA1 TES ILF3 PANK4 DYNC1H1 CARM1 SLC35B2 ITGB4 PLD3 UMPS MTHFD1L ERAP2 RNMT EIF4A1 RANBP2 JUP TMEM165 MED17 QARS1 RBM39 ATP5MF VAV2 TAP2 CNP NID1 MBOAT7 PABPC4 GALNT3 ALG3 TUFM TSLIG3A RELCH SDHA DARS1 TRAF2 FLNA SLC38A5 PRORP MCM7 LAMA5 PVR PTDSS2 SLC16A1 ATP6V1H KPNA5 TTI1 ATP13A1 SF1 HSDL2 LNPK SEC61A1 CCT7 TTI2 EPHA1 MTHFD1 SMARCC1 ACSL3 FLOT2 SLC1A3 GNAS NF1 GLUD1 SEC23A ILK SF3B1 GEMIN5 NONO COG1 RUVBL1 SMARCE1 ATXN10 SFTPD GEMIN4 HDAC7 ANXA11 FANCD2 MROH1 SUN2 EXOC5 DERL1 CNOT6 KCNS1 HNRNPU AHR SMYD3 EXOC3 MT-ND2 TAPBP MAU2 PTPN9 PPP2R1A SMPD4 TUBB GART MFN2 IGF2R NCLN GSDME CUX1 EXOC2 HSPA8 PANX1 CPSF1 KDELR2 TRAM1 P4HA1 UBR5 RO60 PSMC4 KRT14 PARP9 RETSAT CYP1A1 SYNCRIP SMARCB1 NUP160 XPOT RBM14 RBM17 DAB2 MED16 TMTC3 ATP6V1A ZDHHC13 CNIH4 LCP1 TM9SF4 CNOT1 CDKAL1 PSMC3 AGRN TUBGCP4 RRM1 TRIP13 DAZAP1 HSP90AB1 HSD17B4 CCDC47 TRAP1 TRIM56 GPAA1 STAT3 SEC31A SCAMP4 ARID1B H1-3 NELFB ATP5F1A BAG6 GPD2 AP2B1 GARS1 AGPS CD2BP2 TECR SLC25A25 AGK OSBPL8 THADA LDLR SLC39A14 ZW10 PDLIM5 PCBP1 TUBG1 NAPRT
